Gene lists read by software from the paper's tables and supplementary files (Rummagene). Names were converted to human gene symbols, whatever the organism studied; row order is not kept.

Genes (5): SP2 SP3 SP4 SP5 SP1
Column: 13068_2017_Article_846.nxml--Sample
Caption: poplar was carried out using equipment and under the general conditions as described previously [**1**]  Steam-pretreatment conditions at a constant severity of 3.6 obtained by manipulating temperatures and residence timesSP1SP2SP2#SP3SP4SP5

Paper: PMC5477284
